Paper: PMC4423768
Source: Rummagene, which extracts columns of genes from supplementary tables. Genes are given as human symbols even where the study used another organism, and not in the table's order.

Column: 1471-2105-16-S7-S3-S4.csv--Mixture_human
Caption: containing all gene sets significantly enriched by the corresponding treatment [23] (See additional file **4**)  Additional file 4Complete data of gene sets for fish and human cells. Excel files containing a complete data of all gene sets (CBZ-enriched in fish brains, VNX-enriched in fish brains, FLX-enriched in fish brains, Mixture-enriched in human cells, Valproate-enriched in human cells). These files are available at https://sites.google.com/a/isu.edu/aho/  Click here for file
Genes (304): SLF1, STEAP3, ADAMTSL2, PMEPA1, SPARC, ITGA4, RASSF3, ABCA12, DDAH1, MAP3K1, LYST, H1-4, PDZD2, DDC, ELL2, GPR22, SYT4, OXTR, CRABP2, GLP1R, VCAN, DRP2, LYN, NSG2, JUNB, PDZRN3, PKM, CLMP, SETD9, COX19, TUBA1A, PTGIR, CDK18, C7, CPT1A, ZCCHC17, COL3A1, OTULINL, SLC39A10, SCD, DOCK9, SULT1C4, SRC, NOTUM, TM4SF1, GFUS, LGALS1, PRRT4, NNAT, MYCN, STARD13, SSH2, RRAGD, MYH15, FRMD6, TRIB2, SORT1, TMEM132C, TNR, CHRM3, F12, IRF6, SLC16A1, LRRN3, DUSP10, TMTC2, ALDOC, RFTN1, SV2C, SQSTM1, CALM2, TMIGD2, MRAP2, HIF1A, LURAP1L, PDGFRA, RIPOR3, PTMA, IGFBP4, GRM8, TUBB2A, CLIP1, AHNAK2, HTR2B, TESMIN, BTK, RIMS1, GGTA1, EMP2, NBPF1, HEXB, RFX5, LMCD1, ITGB5, CLPB, SLC24A2, GUCY1A1, PYCR1, GALNT14, VSTM2L, ANO1, RTL1, PPM1K, CHST7, LRRC8C, CMKLR1, GRIK2, TLE6, NR2F1, CEBPG, SLC3A2, SRGAP3, DDIT3, SLC2A1, KIAA0825, ERN1, TUFT1, ACSL3, ADGRB2, PGK1, KCNG1, FBLN2, LZTS1, ECH1, PTPRM, ENPP2, LARGE1, TRIB3, SINHCAF, JMY, FBP1, KLF15, SHC1, CACNA2D2, TNNT1, MXRA8, EGFL7, NFASC, KIF1C, SH3TC1, ABCG1, ADAMTS5, BLCAP, TIAM1, FAM167A, FSCN1, PTPRR, THY1, UBE2QL1, AGTPBP1, IPO13, GPM6B, P2RX6, TUBB3, PLCH2, TP53, KIT, CARTPT, FAM163B, NPY2R, ADORA2A, PDGFRB, SHB, PAPPA2, FBXO8, DOK4, TMEM119, LRP8, ARRDC3, THBS1, TLE2, GULP1, SLC18A1, ANK2, PTPRU, PTCHD1, HMGCS1, TFPI2, AQP1, BOK, ID1, NRIP1, FLCN, TNS1, PLCXD3, LIX1, DBH, SLC6A17, H2AC20, SNX30, SOCS3, DKK2, WSCD2, CD177, FNIP1, CHGA, RBM3, ENC1, SMAD9, RGS2, ZNF441, NOS1, LAMP5, PCOLCE, COLEC11, FNIP2, TNC, PLCD4, OGA, PRAP1, CALR, GREM2, KCNH2, AEBP1, RAB3IP, RAPGEF4, NEDD9, NEU1, FREM1, RAB3B, ACVRL1, TIMP3, DZIP1, DKK1, CNTNAP4, LAPTM4B, NUPR1, AQP10, CCDC68, CHRNA7, RD3, VSTM2A, UNC13D, GLB1L2, EFNB1, ENO1, GLIPR2, SERPINI1, GPR68, PI15, ARL4A, NIBAN1, ALCAM, TNNT2, XBP1, SERPINF1, ELN, SYNPO2, RBP3, TMEM100, TRIM9, PDE2A, ARRB1, KCNMA1, NTRK1, MXD1, GNG8, OAS1, CDH2, RGS13, COL8A2, CYB561, GAL, GNG11, NHLRC4, CACNA2D3, ENO3, CEBPB, ALDH1A3, ARHGAP28, CHST8, NBEA, LGR5, NELL1, SYNPO, PEAR1, STMN2, PDLIM5, NEBL, TUBA1B, LDHA, FOS, SLCO4C1, MAN1A1, STIM1, ANGPTL4, PLPPR5, VIP, TMEM86A, KLHL5, XKR4, PRCD, KCNT1, GTF2I, PDE4B, ENG, STRA6, DMD, ISLR2, JUND, RBM48, PGPEP1, SPRY1, C6

Column: 1471-2105-16-S7-S3-S4.csv--Valproate_human
Genes (1506): HOMER2, SLC29A4, GABBR1, SNX18, LRRC4, PCLAF, ARHGEF6, ADAMTSL2, ZCCHC12, ZWINT, SLC22A23, PXDNL, SLC25A39, TAP1, SH3GL2, GPSM2, MACF1, CTNNAL1, GPR153, RPL12, CADPS, SETD2, VPS13D, YEATS2, ZNF367, RIIAD1, SLCO4A1, DDAH1, CNTN2, DPYSL5, ZBTB44, PITPNM1, TSPAN4, VWA5B2, ANTXR2, SGO1, AFF3, PAGE5, STON1, CD151, FBXW7, EPCIP, CDKAL1, TTC9B, CHRM2, TNKS2, EHD3, LHFPL2, RBMS1, YPEL2, PHYHIP, MBOAT7, POLR2L, TOB1, RB1, CRYZ, PDZRN3, NDUFC1, ADCY1, PBXIP1, PRSS12, CHRNB4, DENND1B, ADORA2A, BRWD1, CRY1, WDR47, SYT14, SMARCD3, SLC12A6, ARRB2, OXTR, LDLRAD4, ARID5B, TERF2, HTR2B, RPL7A, EPC2, PARP14, NBR1, RBM14, RYR2, NPY2R, ARFGEF2, ALDH7A1, KLHL5, TM6SF1, ADAM10, CYP51A1, ZNF697, FKRP, CHD9, ABI3BP, S100A6, BRD2, PMEL, CLVS2, UBA52, PLCB4, KHDRBS3, HRH3, USP14, EVI5L, FADS3, ASTN2, ATAD2, PEX14, CLMP, ASTN1, EMD, GABRB3, BAIAP3, ADNP, ZNF407, NTRK1, ABCC8, MAN1C1, OTUD4, EFNB1, CAMSAP3, CFAP210, ADGRA2, ZDHHC16, FAT4, ZNF581, JMJD8, ADM2, PKMYT1, LEPROTL1, SYT4, TUBB2A, STRA6, EIF4B, GRIN3A, SLC4A3, CYB561, ATP2B2, TBX2, SHB, PIK3CB, USP21, ANKRD6, MEGF6, CLDN11, TTN, LMNB2, SCN3A, NIT1, DYNLRB1, PIK3CA, NECAB1, RGL4, SKIL, CDC25B, FGF14, NIPBL, ROR1, AGAP1, UTP3, MYBL2, CACNG7, C1QL4, RPS2, PTP4A1, ID1, ADAMTS1, LNPK, SNTA1, RGS5, HSPA12A, ELFN1, SLITRK6, LRATD1, FOXO4, WSCD2, MAGI3, SYNGR3, CPT1C, ADAMTS19, HSPA4L, STARD13, STMN3, COPE, ELAPOR2, ZNF33A, TNC, EFNB3, MRTFA, RAB3IP, COL23A1, FMR1, BRSK2, TOP1MT, GEM, MARVELD1, RPS3, PPP2R2B, PDS5B, GPRC5C, RBM15, GADD45A, ATRX, SLC75A1, TMCC2, HSP90B1, MCM5, GINS4, EXO1, TMEM168, MDGA1, PCDH18, ARHGAP5, LPAR1, GPR161, NYAP2, RHOBTB3, ADAMTSL4, EPHA1, EIF2S3, CADM2, CFAP20, NXPH3, PTPRR, MANBAL, EVL, RIPOR3, THG1L, NSA2, FGF1, PES1, NHS, LRCH1, CDKL2, ADORA1, FAM181B, KLHL28, ATAD3B, SYN2, RNF182, SYNRG, AFF4, PLEKHG5, DAAM2, MYLK, FUT5, MFAP4, ZNF483, UPF1, GATD1, SPOCK1, KCNJ2, TRIP4, KLF12, DPY19L2, PCNX1, MYCBP2, CACNA2D3, NCAM2, KLHL26, ZNF506, IREB2, HERC2, UNC13D, TBL1XR1, SACS, PAPPA2, LPIN3, FOXC1, HOXD11, NUMA1, PITPNB, AFG2A, TM4SF4, HNRNPA3, E2F1, NPY, ACSL4, EMILIN3, ETV4, BLCAP, MBTPS2, PLPPR5, GPAT4, SPRY2, GAS7, TUBG2, FZR1, RAB6C, TDRKH, PFKP, RELN, F2R, SGK1, MELTF, TMSB4X, GRK5, CPD, ADAMTS2, TNR, PCDH20, SPON1, PJA2, PPM1D, ZNF521, SLC16A1, ATP13A2, ARL6IP1, LPAR2, TMEM212, ZNF280C, DOLPP1, DOK6, AHCYL1, DDX21, OSBPL5, PNPLA6, UPF3B, SETD9, LRP5, MCUB, TANC1, DLK1, VIRMA, PRICKLE4, KLHDC8B, ITGB5, TSPAN7, CORO1A, DCLRE1B, RGS4, EML5, RBMX, IGSF11, OTUD1, SCN3B, CRYZL1, PREX1, PRXL2B, VEGFA, DHCR7, LYPLA2, NTRK3, UBE2QL1, TEP1, ABCC10, FBXL19, NOC2L, IRF6, IGF2, COL8A2, CDC50A, IER5L, TIMP3, PIM3, DMWD, HEMK2, LRP4, TPPP, DRD2, MRPL23, ERAP1, TPD52, ATIC, ASS1, LZTS1, SYNM, PEA15, PARD6G, DISP2, KCNJ8, ELMO1, WWC2, SKIDA1, TMEM229A, FOXN3, MRAP2, RIC3, TK1, CANX, ARC, CLSPN, GPX3, NFXL1, SPARC, PUM2, ZNF273, ID3, MYL5, BOD1L1, PLCH2, PPP1R12B, ZFX, ALDOC, ABLIM2, PAPPA, TMEM59L, TTC14, BSG, SHANK2, RTN4R, FAH, FAM135B, KIAA0319, SPHK2, NELL2, PRKG1, DUSP10, NRP1, ADARB1, RCL1, CHRFAM7A, HSD17B11, ABTB3, EBF4, TRIM28, CLIC4, RABIF, ACAT2, B2M, RAB15, EFNA3, TNIK, TMEM170B, INSM2, RPL32, HNRNPH3, GLT8D2, LGALS3, GANAB, MTURN, ADAM23, ZNF292, NBEA, RASSF7, ABLIM1, PIK3R3, SCML2, PRRT4, RBP3, PIK3R1, UBE2L3, AMOT, ADGRV1, SPATA13, ZNF460, USP9X, FLRT1, NUDT10, TCERG1, LAMB1, PPP1R9A, IFNAR2, PCDH9, MERTK, RSPH1, THBS1, MMP2, FHIP2A, SH2B1, NOL3, PGAP1, CELF3, NDRG2, HERC1, ZNF556, PRPH, MED27, PPP1R16B, PCDHB3, MYT1L, C6, NDUFS8, KIAA1958, RHOB, VIPR2, DCP1B, ST6GAL2, ZBTB7C, CHML, TRIL, TNS3, ANKRD28, LGALS1, USP8, NPHP4, PAQR4, GJD2, CHRNA5, SLC35F6, SRSF5, TNFAIP8, NOMO2, BDNF, CEP68, IGFBP4, WDR48, SPRED1, GDPD5, LHPP, C2CD4C, MLLT11, CDC45, GCC2, CDKL5, TMEM119, SPTSSB, SDC4, RPL5, BLM, PSENEN, UBXN1, NMU, ITGA9, KLHL24, ALX3, PSMD12, CBLN2, FAM110B, MPPED2, RPL22, EPB41L5, ARHGEF28, MAP3K11, TRIM9, BEGAIN, ZNF138, ZBTB10, HIVEP2, IFT122, MYT1, LGR5, RAB11FIP3, SOCS3, MAP1LC3A, TMSB10, ABITRAM, JUNB, NRBP2, PDZD2, GPD1L, AGL, HDAC5, SYT13, COL4A2, MIEN1, CREBRF, PRMT2, SNAI2, DHCR24, SRC, SLCO3A1, BIRC3, DMPK, TBX3, IGSF3, ZNF507, KCTD3, VAV2, NSG2, STX1A, TRRAP, GRB2, LMNA, BBLN, ARHGAP39, ANKRD44, NCOA2, RSF1, UCHL1, STARD10, DGAT1, LRP1, PDIA6, FAM161B, TTC17, STOM, CTNNB1, TRIM46, WDR76, SEMA5B, MBTPS1, ANKRD29, TNFRSF25, FCHO2, SPSB4, CREB3L4, C22orf23, RIMS1, H4C11, PRR11, RND2, PACRG, TOM1L1, TMEM121B, GLIPR2, TLE2, SDC2, PABPC1, ITM2C, SLC25A23, DOCK10, ZC4H2, CNTN4, SNAI1, SLC22A17, ATP5F1B, CAMK2B, TLX2, HERC6, ADGRB3, SLC2A4RG, FLNB, PDLIM7, DDB1, SLC7A5, ITPR2, CNKSR3, PCDHGA7, CDH2, ETS1, ANXA2, SEZ6, CENPL, ERCC6, PTPRJ, GORAB, BICD1, BOLA3, DPH5, EFTUD2, SETX, ANGPT2, POLE2, INSRR, ATP6V1F, LRFN2, ATP6V1B2, C11orf96, EMP2, DYRK2, BIRC6, GCH1, PLEKHM3, MGARP, NHSL3, ABCA1, GMPR2, FADS2, CCDC47, RB1CC1, PLEKHG4B, APLP1, NSD3, ANGPTL2, H3C8, ELK3, ICE2, SMIM29, AKT3, DOCK1, IFI30, GABPA, GUCY1A1, NCK2, CTSF, DLG2, TRPM4, NFYA, SHANK3, XKR6, EIF3E, P4HA2, NCOA7, ATP6V0A1, ABTB2, TXN, DOK4, SERP2, PXDN, RIC1, SIK1, VAV3, TRIP11, NELL1, REC8, PHLDA1, HOXD10, NOTCH2, HSD3B7, LAYN, ARHGAP10, PRKAB2, IGFBPL1, DCX, LAGE3, POP1, NME1, SORCS1, PODXL, IRAK2, ELAPOR1, NAV2, ENDOD1, GPATCH2L, ATOSA, NOP53, PLP2, CCNB1IP1, H1-3, ABHD12, SNX10, TNNT2, CDK2, GTSE1, HOXD9, ATXN7L3B, SLC6A17, ADCY9, EPHB3, PLCH1, PSPC1, MRPL10, ARPC1B, ABTB1, BCAS3, TAS2R31, GPR22, GNG2, PLCXD3, PKIA, SOX6, KANSL1, LPIN1, RETREG1, RAB2B, SLC4A8, LLGL2, AMER3, PTGER3, LIFR, PDE8B, GAPVD1, TAF1D, SELENOM, ABCA12, PLXNA4, EPHA10, VLDLR, DAGLB, GLP1R, TUBA1B, CHN2, ANO1, ABHD14A, PDE8A, AHNAK, NAB2, TP73, SLC18A2, PIK3C3, NR1D2, FEV, FBXO25, ZNF681, RPS6KA5, GNB4, PTPN14, JMY, THBS4, MGAT5, ACVRL1, WASHC2A, EEF2K, RAB20, RNF14, SERPINF1, MYOM1, RAPGEF4, ETV1, KLHL15, HOXD8, ITPR1, ATP6V0E2, TFPI2, TP53I3, TNNT1, XYLT1, SVIP, PMEPA1, SANBR, IFIT1, CDO1, CGGBP1, LRP6, RECQL4, GFRA3, DENND5B, KIT, SPTBN1, TARDBP, FOSB, MLF2, CDCA5, IGSF9B, TEAD2, SLC35F3, INTS7, NOMO3, PPFIBP2, MYH10, EPRS1, ZNF503, ST6GALNAC5, MAPK8IP1, LEMD3, EEF2, ACAP3, ZC3H7A, LRRC20, SAP30L, ZNF404, CNOT6, DBNDD1, C1orf21, NOD1, CPNE2, SLC8A3, TPT1, MMUT, TMEM14A, SPOPL, FMNL2, SLIT2, ANGPTL4, GPR68, CHAC2, IFI27L2, DIPK1A, SEMA6A, ATF3, MEX3A, TAS2R19, KCNK15, NT5DC3, VPS13C, GTF3C1, CRIP2, IRF7, RASSF3, EIF1, INHBA, CAP2, DCAKD, TMTC1, TEX261, CNR1, RPL23, PIGS, PPP1R15A, CYP1B1, PRMT6, BASP1, PHETA2, DHPS, LSM12, DOCK4, TULP4, BICDL1, CACNA1B, B3GALNT1, RNPEP, TCEAL8, CSGALNACT2, TAX1BP1, JAK1, XRCC2, SHROOM3, ALCAM, DHX38, UHRF1, TRIM65, SH3BGRL3, LIX1, CHCHD1, C7, NCR3LG1, PALM3, ERBB4, FERMT2, DUSP1, LYSMD2, GREM2, SCG2, LSAMP, AP3S1, CYLD, RPL8, AZIN1, KLHL13, GALNT14, ARHGEF17, REEP1, ITGA6, CSE1L, LAMP2, TXNDC16, PARD3, ERBB2, TMIE, CMKLR1, PDE4D, FRMD4A, KDM3A, MPV17, CRISPLD1, RNPC3, FBXO7, PLPPR3, SYT5, PCBD2, HBP1, SQLE, EMILIN1, LEO1, PTBP2, GRIA3, MYADM, COL4A1, DUOX1, TEKTIP1, TSPAN5, HS6ST2, FOXM1, WASHC1, SPRY1, SACK1D, BCAT1, GAP43, STK38, MCAM, NUS1, CFAP184, KLF6, ABCA3, FNIP1, PLEKHA6, SLC8A1, CDCA7, CDH11, KCNH6, ORC1, FREM1, TMEM229B, RGS9, CHGA, CNKSR2, VCAN, TIAM1, CACNA2D1, MTSS2, APP, MDN1, SLA, SH3BGRL2, FOS, DUSP6, GFRA2, PURG, TDRD3, CUX2, SDC1, ZNF804A, ESPL1, HDAC9, MBTD1, TMEM65, HNRNPA1, SNCAIP, FUT1, E2F2, LETMD1, SEMA5A, CPPED1, ARHGDIG, ORC4, ABRACL, PSMB7, PTGFR, ZHX1, H1-2, POLR1E, DENND6B, ZFC3H1, VPS13B, MCM10, RNF130, KALRN, ZC3HAV1, ZSWIM6, USP25, KIZ, DDAH2, PCSK1N, CXADR, ZNF721, ALDH2, H2BC14, MKRN1, ST8SIA2, PTAR1, DCUN1D1, SLC7A2, ADGRG2, CAPN10, HIC1, OSBPL1A, PARP9, ENPP2, COX19, H1-4, KCTD16, TP53INP2, CSPG5, SGIP1, RPS15, CSRP1, LMNB1, TASOR, FLRT3, CXCR4, RASGRP1, EGR1, TP53I11, NEIL2, BCL2, BIRC5, SAMD9, GTF2A2, GRAMD4, SYPL1, GNS, CDKL1, ADAMTS9, PBX3, RPH3A, DEPP1, PIK3IP1, DHRS3, C1QL1, LAMA3, PHF19, CYP26A1, PROX1, ACTL6B, PDGFRB, TMSB15A, TMTC2, PTK7, CNTN1, HECTD1, SOX4, SYT1, CD24, TAF4B, TLE4, ITGB1, PRPF6, SGTB, RGS14, ZC3H6, RPL3, TMEM158, SHC2, NRP2, PIK3R2, BAALC, FAM163B, TXLNG, ZNF536, GPR137, PYGO2, ARHGEF4, RAB33B, SLC66A3, HR, COX4I1, PAM, MFSD12, SMG5, BCAT2, ALG3, TUBG1, TOX, TUBB6, IER5, DOCK9, TNFRSF1A, FANCC, LOC389831, PTGIR, CD276, SMOC2, TMEM63B, IRS2, PTGFRN, FAM111B, VWA5A, NEK2, INSR, MYC, SPPL2B, HIPK3, EYA1, SRRT, ELL2, NR2F1, TLE1, ERLIN2, PPP1R11, CENPV, TUBA1C, CELF4, DMD, LONP2, RUSC1, SEMA3D, TCP11L2, SLC2A1, ATP8A2, SPATA31H1, TBC1D24, SAMD10, SNAP25, UQCR11, SRM, RCBTB2, STRIP1, LDLR, HNRNPA1L2, CTNNA2, PROKR2, CALM1, METRNL, TPM3, FHL2, AQP1, MAP2, NRCAM, ARL6IP5, B3GNT7, GATA3, FAU, PRAME, CHRM3, TMEM184B, EIF3D, PIM1, ITGA1, TRIM36, CHRNA7, CHSY1, MXI1, PCYT1A, OLFM3, GLCE, TAPBP, STPG1, MEGF9, SMG9, JARID2, ZSCAN12, LMNTD2, DBH, BRF2, LRRTM4, DYNC1H1, IGBP1, H2AC16, DPP8, SEZ6L, H4C13, NEFL, TNFRSF10B, GPM6B, RRAGD, BTG2, DNTTIP2, STRN4, FSIP2, TP53BP1, FAM120B, PCBP2, ZNF45, PPTC7, KRTCAP2, TMCC3, BMPER, SLC41A2, MSI1, LRPPRC, KCNJ11, ZNF441, IGF2R, ASAP2, FZD7, ARFRP1, SMARCA2, MB21D2, TASOR2, PDE3B, DYNLT3, RPS15A, PRKACB, GDF10, PPP1R3B, SHKBP1, MPZL1, EXOC6B, PTN, SHISA5, PRCP, CDK2AP1, CHRM4, FRAT1, PPEF1, ITGBL1, UBE2T, HDAC11, SYF2, ARHGEF12, CD177, PCSK6, FBLIM1, NME2, ANKS1B, LTBP4, POTEM, PBK, EXOC4, APOOL, DDOST, PDLIM5, DDX60, RCOR2, CENPK, CDK13, DST, RAC3, NDRG1, SLC25A22, EXOSC6, KLHL29, RPL14, TSLIG3B, GRIK2, SRSF2, NPM1, TLE3, VWA8, GABARAPL2, CADM1, KCNH7, KBTBD11, PIAS3, STXBP1, HTR1E, MAB21L3, SLC18A3, ARHGAP28, ACSL1, ITGB7, TOMM40L, MAN2A1, R3HCC1L, SLC44A1, TMEM259, AKAP5, FBXO32, CENPU, LRBA, CHAF1B, AK4, IRF1, ZKSCAN1, ASXL1, REEP6, ABCB1, B3GAT3, MBNL2, SREBF1, CDS2, ADAMTS5, FXR1, KCNB1, GUCY1B1, STX16, TENM1, LINGO2, ELOVL1, NOA1, OSBPL8, KIFC2, FOXO3, GYS1, C2orf68, SON, MED25, CEP85L, SPEG, RSU1, TLE5, TERF2IP, ALG13, NOS1, NSMF, SHISA9, PDGFD, OS9, NUP160, IQGAP3, ICAM2, MAOA, STX2, IFI27L1, TMC5, COLQ, GDF15, CAMK2D, SEC63, ABCD2, NACC1, TFEB, CCT3, UBL3, NRSN2, HPS1, RHBDF2, TMOD3, NCAM1, N4BP2L1, FOXO1, ERCC6L2, CNIH2, ANKIB1, FAT1, KCTD12, MOSPD3, SYNCRIP, METTL13, ESRRG, PAICS, CEP120, SCN7A, EFNB2, EMB, TPRG1L, PRKDC, CMIP, PDE10A, IGF1R, ZNF560, VSTM4, CLIP1, RPS6KA1, CAST, ZFYVE9, NCOR2, ARHGAP26, BMERB1, ARHGEF3, WDCP, MGAT5B, DDX60L, TMEM170A, CHST8, TIMM9, PEMT, CPNE3, INSIG2, CDK19, CDKN1A, DUSP7, KIF26B, DTX3L, NAA40, KCNMA1, FUS, FRMD4B, SYT9, TRIM47, USH2A, SRSF6, ELP2, FMNL1, GFPT1, RPL37, TBL1X, SPTB, FBL, TAF15, SGSM2, DCLK3, USH1C, IMPDH2, SCN9A, MAPRE2, GRIK3, EDA2R, DNAJB6, TRIM67, GSTP1, MEIOC, RGS2, USP10, AUTS2, ACADSB, GSN, MYO6, PTGIS, TBX4, VIM, ZNF792, CASP3, NOMO1, CDK6, VPS13A, PLK2, SLC38A12, CCDC68, LANCL1, PCMTD2, B4GALNT1, LAMC1, SLC1A4, CYP26B1, SLC7A14, PDE5A, RICTOR, MEIS1, ARL4A, CNOT6L, FAIM2, DUSP23, SERINC2, JDP2, MAP3K1, PGBD5, KLF10, SIPA1L2, GSPT1, ADAM22, PCDHAC2, MAPT, DTL, SPTBN5, FBN1, GNG3, NDOR1, B3GAT1, NTNG2, BMF, LRRC75A, MICALL1, DOCK5, TBC1D4, SCARA3, TMEM35A, PRR18, CCND1, RCN1, CIRBP, MTUS1, CSRNP1, ARPC1A, CDR2L, TAF6, KIAA0232, CMTM4, SHD, IFI6, STMN1, CRPPA, ABCC1, DCUN1D5, SMAD7, FRMD6, HNRNPD, LPCAT3, ZNF24, ADM, ATXN1, GDF11, PRKCE, OLFML1, EIF3M, COMT, RPAP1, EIF2A, LGI3, MCM2, NTRK2, PAN3, SH3BP2, TBC1D15, PSME1, STXBP5

Column: 1471-2105-16-S7-S3-S3.csv--Carbamazepine_Fish
Caption: resulting in an enriched gene set for each of the pharmaceuticals. (See additional file **3**)  Additional file 3Complete gene data sets for fish and human cells (CBZ-enriched in fish brains, VNX-enriched in fish brains, FLX-enriched in fish brains, Mixture-enriched in human cells, Valproate-enriched in human cells). These files are also available at https://sites.google.com/a/isu.edu/aho/  Click here for file
Genes (149): CPLX4, C5AR1, NMNAT3, SOD1, CD163, CTSD, ASCL1, RAB11A, RARRES1, LILRB3, CRH, UCN, CAV2, OSBPL3, MAP3K11, CAV1, GRID2, NRBP2, ABCA1, FUCA1, CTSB, SIX4, CDK5, STX1A, CDK5R1, DOC2B, TP53, NMNAT1, CTSH, GCLM, MSR1, BLOC1S6, CAPN10, STXBP5, GNS, ILK, BDNF, SYT1, RNF40, GRIK2, ROCK1, STX4, PCSK6, ATM, FASLG, APOE, CD300A, STXBP1, GUSB, JUN, GHR, DLX1, JAK2, PCSK9, ADNP, LIG4, BCL2L1, STXBP2, TNF, NEFL, NQO1, CTSA, KCNIP3, BAX, RAB4A, SLC6A4, CPLX3, SNCB, SNCA, IL18, XRCC4, SOD2, AKT1S1, PRDX3, GBA1, HRK, CACNA1A, SCFD1, ATP7A, APOC1, TP73, LAMP2, DNAJC5, PPT1, GDNF, BCL2, ASAH1, MSH2, STXBP3, CPLX1, ACP5, GRM4, BRAF, PSEN1, SYT3, HEXA, ITGA1, FURIN, CTSL, SIX1, SNAP25, AGT, PLSCR1, WFS1, EPHA7, GM2A, PTPRF, NAPA, TGFB3, NF1, NEU1, NSF, STX2, ALKBH1, GCLC, TGFB2, GPX1, RASA1, PPARG, SYP, CASP6, NTF3, VEGFB, NTRK1, ESR2, F2R, ADORA2A, GABARAPL2, BARHL1, CPLX2, EPO, CNTF, DHCR24, SNAPIN, CTSZ, NGF, HIPK2, HEXB, ERBB3, LAMP1, APOD, CD68, XRCC2, PLD1, CLN3, RHOA, SNPH, ESR1, ENG

Column: 1471-2105-16-S7-S3-S3.csv--Venlafaxine_Fish
Genes (320): AZIN1, WNT10B, TSPYL2, CAV2, EP400, HSPA8, HES1, HES3, DYNC1I1, FOXG1, GRIK2, BMP4, GABARAPL2, ABCA1, CHGB, DUSP3, FOXH1, PDE4D, GAS1, SLC1A1, C2CD3, FRMPD4, GSC, APAF1, CHRD, CALB2, GABRB3, PLP1, HECTD1, MYRF, CPLX4, IFNG, PPM1E, CA4, CPLX1, WNT5A, OLIG2, PAK1, CACNA1A, PLD3, WNT1, LRP6, ATP2B2, TSC2, TUBA4A, SYT1, FOXA2, ITPKA, SNPH, NECTIN3, SOD1, NF1, CFL1, STX1A, LGI4, SMARCA2, CALM1, SYT3, CNTN1, TPBG, CALM3, NAPG, BRD2, MAPK9, CYRIA, CDK5R1, TBXT, THY1, DVL1, TGFB1, RNF19B, EPHA2, STXBP5, PLLP, CLDN1, GNPAT, ARHGAP35, AFG3L2, ITM2B, RAB6A, RASGRF1, EIF2B2, NFASC, RAB1A, PITPNA, SEMA3C, RPGRIP1L, CPLX3, RAD23A, ZEB2, VANGL2, SBF2, RGS4, BBS4, PLEKHB2, MAP1B, PHGDH, CDH2, GDF7, CHRNA1, NR1D2, NUTF2, NSG1, TG, GFRA2, KCNMA1, MIB1, TIMM17A, ERCC2, ACSBG1, B3GALNT1, MAP2K4, MAP2, KIF1B, RBP4, GAL3ST1, SLC17A7, RPS6KA3, BCL11A, STXBP2, ANK2, PRKCB, WNT3A, COQ7, SCN1A, PFN1, ATP2A2, KLK8, EGR2, ENSA, IFT52, KLHDC3, POU3F1, PPARD, SCN2B, MTOR, GABRD, CLTB, EIF2AK3, YWHAE, GJC3, GLI2, PTPRO, RAB3A, RAN, BLOC1S6, SNAP25, FKBP1A, PARM1, UROS, GRIN2A, CAMK2A, ZNF358, HTR2A, CELSR1, VAMP1, ILK, AMIGO1, GBX2, INPP4A, WNT3, GNB5, FZD6, STXBP1, NRXN1, CASP8, DOC2B, MEF2C, HEXB, UBE2S, ZIC2, CACNB2, TRAF6, DDX3X, MAPT, ATP5F1A, NOG, RBBP4, FZD3, P2RX3, DHH, MBNL2, HCCS, UBE2D1, ZNF24, PITPNB, SNAPIN, CDC40, PENK, UBE2M, GNAQ, ATP6V1H, ACTA1, KAT2A, E2F4, MAPK1, STX4, NAB2, ALDH1A2, CAP2, KLK6, KCNMB4, CDH22, P2RX4, PCMT1, STX2, YWHAZ, CPLX2, EN1, MAT2A, DLC1, PTCH1, SCN8A, NODAL, MAL, NSF, BCL10, MRPL28, RANBP9, TRIM38, SHROOM3, STXBP3, TPPP, DNM1L, ABI2, POU3F2, OVOL2, MRPS12, SFPQ, NOTCH1, PSEN1, IFT122, TGOLN2, IFT172, FOXB1, HSPA13, ATP8A1, KCNMB2, MNX1, CAMK4, TNFRSF21, PRKCG, ETS2, RNF10, TFAP2A, CBX5, SRSF10, SCFD1, RAB11A, CLDN11, DVL2, SCN2A, RNF40, DEAF1, QKI, NAPA, SYP, PMP22, NAB1, ADM, SHH, PIK3CB, RAP2A, TOP2B, PROX1, PRKCZ, EIF2B4, TAGLN3, TULP3, RGMA, EIF2B5, PRX, ATP6V1A, CALB1, CCKBR, RAB4A, GAD1, SKI, VASP, GORASP2, MEGF8, CD9, KCNMB3, CORO1A, NUDT21, P2RX1, GLI3, TWIST1, ZIC5, ERBB2, DRD1, RAB5A, ZBTB18, CAPN10, MAP3K7, PSEN2, TSC1, SMO, PLXNA2, PPP3R1, MBP, ATP6V1G2, PAX7, TCF7L2, KCNJ9, SYN2, ELAVL2, SST, FGF13, SUFU, NTF3, OGT, LMO4, FGF12, CAV1, ALX1, P2RX7, NKX6-2, GRIA1, CRH

Column: 1471-2105-16-S7-S3-S3.csv--Fluoxetine_Fish
Genes (74): CHRM5, GABRA6, CCKBR, GABRA3, SSTR5, CHRNA5, MCHR1, NPY1R, NPY5R, CHRNB3, GALR2, TACR2, CHRNB1, TACR1, CHRNA7, SSTR3, TSPO, ANXA9, CHRNA4, GPR139, CHRNA2, SORCS3, QRFPR, GRIN2A, CHRND, GABRA2, NTSR1, NPY2R, GRIN3A, NMUR2, SSTR1, NTSR2, GRIN3B, NPFFR1, HCRTR2, GALR3, CHRNA3, CHRNA1, CHRNB4, CHRNE, NMBR, CHRM2, GRPR, SLC6A11, IDE, CHRM1, BRS3, KISS1R, GABRG2, TACR3, PRLHR, ACHE, GALR1, NPFFR2, SLC6A13, SSTR2, MC2R, CHRM4, PROKR1, SORCS2, HTR7, CHRM3, GRIN2B, CHRNG, GABRA4, SSTR4, CCKAR, GRIN2D, CHRNA6, SORCS1, GPR83, NMUR1, PROKR2, CHRNB2
